Paper: PMC11347658 (part 1 of 2)
Source: Rummagene, which extracts columns of genes from supplementary tables. Genes are given as human symbols even where the study used another organism, and not in the table's order.

Column: 42003_2024_6582_MOESM4_ESM.csv--gene
Genes (1265): NBL1 PPME1 TBL1XR1 CHST9 KCNAB2 RNF180 SYNGR1 TMSB10 LGALS3 TRMT13 ANKRD44 BTG2 PHKB GPD2 METTL25 ZNF609 EHBP1L1 LRCH1 EPS15 PPP2R3A PCSK5 DAP3 LYPLAL1 LIMK1 SEMA6A CDR2 CACNA2D1 ACADVL ADHFE1 MAGED1 ID1 ACVRL1 STS RAB21 RAMP2 EHD2 DHRS3 CAB39L SFMBT2 EFL1 LARS2 PRKAR1A ERCC3 AKTIP PHACTR4 ANKRD13D PARD3 ATF1 LANCL1 PTPN20 UQCRQ RTKN FNBP1L ZBTB46 PTGFRN ACSL4 BNC2 ITGB8 LURAP1L SASH1 PEX14 HACL1 FSTL3 DENND1B INO80D TCF7L2 TIMM17A ARHGAP42 RFTN2 DYM ARFIP1 PLCB4 TANGO6 SNX24 MTR KIF1C KLF2 PPP6R3 CYB5R3 COX4I1 PTPRF BIRC6 CTNNB1 BACH2 RAPGEF5 ZFYVE9 TSNARE1 ACTG1 TMEM181 TSHZ3 KIF16B CREB5 MSRB3 ZNF439 ATP6V1H TTLL11 SH3RF2 EVA1B HERC2 OGA WWC2 ZMIZ1 TAF1D PPP4R3A FRAS1 RUNX2 WLS EIF1 RTN4 NXN MED13 NFIL3 TCP11L2 SH3PXD2B USP34 SENP7 SLC2A3 TRIM23 TPRG1 TUBB6 PLA2G4C C17orf58 GIPR ITGA9 ADGRB3 GPNMB ZNF654 AHNAK PIP5K1A FBXW11 HSPB1 MT-ND4 VPS54 CSRP3 FBXO42 CD37 MTSS1 PCED1A WSB1 PPP5C NDUFAF5 SERPINE1 LRRC58 CAPN15 NUFIP2 LSM14A RACK1 ZNF208 MLH1 IFI6 KLF13 TAOK3 MIGA2 CDC14A OLA1 IPO7 FOXP2 ANK1 MATR3 USO1 LIN9 MLF1 FAXDC2 XPO1 IPPK CASZ1 CKAP5 RBM25 ZSCAN9 PRPSAP1 FBXO28 STRN PAPPA BCLAF3 ITGB3BP TSHZ2 ASCC1 GTF2E2 CIAO2A GPS1 PPARA MICU3 PFKM ACSS2 PLEKHA7 RAF1 CUX1 SMG7 PLSCR4 SLC9A9 AREL1 RAB14 DNMT3A ITM2A OTUD7B SLC20A2 DTNB C2CD3 LCN6 IDH3A SLC30A9 HPCAL1 KIAA0232 CITED2 TRANK1 BPTF ZNF592 CFH TLN2 FAT4 MASP1 RSRP1 USP32 ASB3 CDK18 NCKAP5L SNAP23 SERPINF1 MRPS31 PPP1R3B DENND3 RAI1 FHL3 UNKL MYH11 TYW1B PPP2R5E ARFGEF1 SGCD TGFBI CD59 RASGEF1B MEF2D BICRA C5AR1 ENOX1 CCDC91 CACHD1 ANXA4 TFCP2 NRP1 PHACTR1 GSK3B PCMTD1 CAMK1D SVIL FAF1 SIL1 RASGRP3 RAPGEF2 CALU PUM3 WIPF2 MINDY2 S1PR2 HSD17B4 DDX5 RHOB MYO1D SKAP2 MLEC PRF1 FAM120A PARD3B PTPRE NFATC3 SMIM7 SBNO1 KLHDC10 TLK2 PAFAH1B1 MKNK2 COP1 CASD1 PPP3CB LETMD1 PTDSS2 HECTD1 SPATS2 METTL2A ZCCHC7 ATG5 YLPM1 ADD1 SCAI PCNP MT-CO1 PDE7B GNB4 FAM13B MAPK9 FLT4 FBXO17 CFAP77 THBD PUS10 H6PD GRB10 FPGT-TNNI3K FCGRT SNX1 DCAF5 DNMT1 FAM135A SYNE1 MACROD2 SYNRG MAP3K3 CTBP2 DOK5 CRTAP DSC2 RUSC2 PPP1R13L TCF21 CCDC18 CSNK2A1 SEMA6D TRMT11 ZNF385A LMBR1 ASH1L CAVIN2 MARCHF2 MRPS9 UNC93B1 PDE4D NAV1 NDUFB1 FOXJ3 DOP1B HIP1 PRR16 LIMCH1 PLCXD3 PHF20 OSBPL8 RFWD3 SH2D3C CPEB3 SLC12A2 RAB6A CSGALNACT2 PRCP RHOC DENND2B KIAA1671 USP40 PTPRM USP48 KCTD3 PODXL ZNF100 TGFBR3 MGAT4C TRAF2 ELL2 GAREM1 PDS5A LIX1L FBH1 VRK3 FRMD4B KAT2B SNED1 ZZEF1 POM121C BMPR2 MPHOSPH9 TKT GAB3 MTDH BCAS2 PALLD JUN CD58 FABP3 CTNNAL1 TP53BP1 IMMP1L MICAL2 FNIP2 ACO1 DNAJC1 MYH14 PPIP5K1 CHST11 TRAK2 GTF2F2 RBM24 IER3 TANC2 SOS1 HK1 PDCD4 C3orf52 CDC123 NFIB LRPPRC TNS1 NEURL1B TGM2 MAST4 PIP4K2A COBLL1 DGLUCY FRY SPARCL1 AVIL EPHA3 HIVEP3 CD164 TIMP1 SEC11A ALDH3A2 CREB1 TM4SF1 TAMALIN SELENOP NSD2 DCUN1D2 MGRN1 VWA8 MRPS27 PSD3 NAV3 NSMCE2 RGL1 PTAR1 PAG1 ANKRD13C MT-ND2 CD68 TAGLN DIP2B CD99 ASAP2 GFPT2 MB21D2 SESN3 XRRA1 IL12RB2 AHDC1 TOM1L2 DYNC2I1 LAMB1 GRAMD1B HSPA1B WDR12 CLDN12 INTS9 COG7 SMARCAD1 ZBED5 ZNF366 HECTD4 BTBD1 SLC1A3 EVI5 CBFA2T2 ATAD1 TNNI3 MIMS1 UBE2E2 PHC2 WWP1 MAP3K20 KIF13A ASAP3 ARHGEF3 FAM174B TBC1D22A FAM120AOS PKP2 ADAMTS9 DLGAP2 TXNRD1 RABGAP1L LSAMP SYTL4 TASOR2 COLEC12 N4BP2 DDX60L RPL34 ADGRF5 SHROOM3 OSBPL1A SGCA SMARCC1 WAPL KIF13B SREBF2 GARRE1 SPIRE1 SULF1 ITGA3 UST KLF10 AMFR HERC4 ATRX MAU2 YPEL2 ANK3 TMCC1 ZNF438 PBX1 RFX7 CAST AFAP1 MTA3 CRLF3 PCDH7 MIX23 DHX34 SLC8A1 EMC7 EIF3E NDUFAF7 MIDN FHIT AKAP12 CPED1 GABPB1 UNC45A EXT2 TLR6 DBI STON2 ZYG11B TBC1D5 RGS3 FTO RPS6KA5 MPP7 TAB1 GHR UBE3C RABEP2 USP33 PCNX1 SMYD3 RRP7A FLNB MPHOSPH8 VASN MACROH2A2 SIRAL2 FCHO2 PCF11 RAD21 BTRC KANSL1L WDR31 WWOX RIOK3 IGFBP7 MYCBP2 MCU MT-CO3 EPB41L4B SLC25A29 ARHGAP44 SCAF11 GPR108 DEPP1 LURAP1 AKAP10 CHN1 DGCR2 B2M HMCN1 TOMM7 DTNA FGF14 PIKFYVE PDLIM5 CDH13 SNRNP40 ZDHHC21 GEN1 CLIC6 CD9 TANC1 UBR3 GM2A ZNF397 LMO4 PDE1A BRF1 PDE4A PEBP4 PLEKHJ1 TOMM40 SGIP1 MYOZ2 LRBA RPS4X NR3C2 MT-ATP6 OSBP2 ANO6 PPARGC1A CADPS2 ITPR2 ZNF521 GNAS RBM14-RBM4 PIK3C2A USP49 CDK13 SLC25A42 L3MBTL4 MAP4K4 DENND5A LARP4 H3-3B HIVEP2 NPEPPS RHOJ SYK ST6GALNAC3 NUMB NID1 ATE1 FEM1C FYB1 RASAL2 ATXN1 FOXP1 GAB1 BDP1 AQP1 CSNK1A1 UBE2Z RAB18 PTPRT PHKA2 CBL MYO15B TRIP4 CAMKK2 DBN1 PLXNA2 RSAD2 CFAP69 MLLT10 MARK3 MYOF OXCT1 OXSR1 EZR MCRS1 GGT5 ATRN DOCK5 SF3A3 LUZP1 USP45 ZNF586 DNAAF9 HEG1 EYA1 TMEM63B NLK BLOC1S1 DHRSX XPO4 CYTH1 KMT2E PNISR CEP83 JMJD1C SPTAN1 TANK PPP2CB CDC27 COL21A1 LY6E NRP2 NAA40 CLDN5 PDXDC1 B4GALT1 EIF5B KCTD12 FOCAD MAP3K13 GGT7 ABI2 MICU1 PROS1 SCN3B HELZ CIAO3 COL4A3 TMTC2 SH3PXD2A AOAH ARMH3 SLC4A4 ITSN1 HEATR1 WAC RNF213 TMEM135 DHRS7 RXRA TSPAN32 MRPL3 SRPK1 CMKLR1 YAP1 RPLP1 STRIP2 NCOR2 PKP4 SYNJ1 GCLC CUEDC1 FBXL7 ANGPT1 S100A6 GOLPH3L UBR1 DENND2A SMYD2 C5orf15 WDFY3 HOMER1 CRY2 UBE4B PACS1 SCMH1 ANKIB1 MRPS5 PATJ ANTXR1 S100A10 STARD13 TTC7A PRKD1 RPRD2 SAMD4A NCAM1 IGF1 CEP112 PTPRJ INKA2 GRHPR DENND5B SNTB2 BCCIP ELMO1 CLASP1 SFXN5 NUBPL ADAMTSL5 REV3L DIPK1A VAMP2 EMSY GATA4 SUGCT OXA1L UBE2E1 UFM1 TULP3 ANKRD28 RNF214 TSC22D2 DNAJC6 EHMT1 SEMA6C CWC27 CCNJL RASA2 SIK2 VPS29 RAVER2 ADSS1 COL4A4 DOCK4 CHCHD3 SHPRH CMTM4 TRIM55 LAPTM4B RABEP1 LRRTM3 PARP6 GMDS ZNF260 TRPC1 DNASE1L1 RTN3 ADAM10 PLCE1 MOK HNRNPC FAM120C NDC1 MAPRE2 PBRM1 GSE1 SPATS2L IL4R TBC1D8 PREX2 NALF1 LRIG1 SNX3 RHOBTB1 JPH1 FOXO3 AUTS2 MRPS25 NAALADL2 ATP2C1 PDSS1 ZNF516 PKHD1L1 CLTC LONP2 MFSD1 MCL1 GALK2 GATAD2B INTS15 CD55 SLC25A17 PCOLCE2 MAN1A1 RBX1 LSMEM2 STAG1 JARID2 PHACTR2 CABIN1 PTPN13 PDE6D KANSL1 TRRAP CTDSPL FASTKD1 SMG6 JAK2 SLC25A33 KCNT2 ASXL1 MXRA7 PTK2 SUMF1 ETV6 COL4A2 HNRNPUL1 COX5B HSPA1A DMD WDR37 RARA GTF2B KDM7A RUFY2 CNNM4 NDUFS1 TNRC6B AKAP9 WDR70 ATAD3A DUSP1 VTI1A PIGT DCAF10 SLC27A1 PDSS2 PCNT KDM4B ABCB7 SFXN1 KDM2B NUCB1 CYP7B1 ARID5B DENND4C EFNB2 CD109 FDFT1 CSGALNACT1 EDRF1 LRRFIP2 DAPK1 KAT6B INPP5K ATP5F1E PARD6G CPNE4 FARP1 VPS13A EIF4A1 A4GALT ZNF493 MTUS1 SLC25A12 RSF1 CMTM7 LTBP1 SCN5A ZC3H3 TEAD3 SLC40A1 FAM168A GRAMD1A KATNIP ATM PGPEP1 USP4 ENTPD4 ASAP1 JAM2 EPB41 SYMPK NAA15 ZMIZ2 RCHY1 SLC25A23 DIP2A ZEB2 TBCK FTH1 PKD1 PLIN3 PRDX5 KLHL29 TMCO4 RBM14 AFF1 HLA-A BLTP3B BANP RYR2 YWHAE NOL10 GPBP1 OPTN EXOC4 BLTP1 SAFB2 EIF2B3 ULK2 ITGA5 PHF21A TIAM2 ABHD3 RHOT1 TDRD10 KIAA1217 WARS1 TCF12 ZYX ZDHHC14 HSPB8 COX8A MAGI1 ZNF644 SESN1 SLC9D1 MAP4 FAU ZSWIM5 PRKCZ EVA1C TENM2 JAZF1 UBE2K PDLIM3 EGFL7 KANK1 NFIC CRIM1 SCAF8 MARCHF5 CAPRIN2 LIPE SP110 NEBL COPA LARS1 YBX3 RALGAPA2 TTC28 FGD4 ABL2 RAB3GAP1 CNOT9 TMEM131L GALNT2 TRIOBP RNGTT RNF4 CAVIN1 HMG20A DYSF SUN2 CHKA PRSS23 DISC1 MARK4 TMEM71 UBE4A CYP4V2 TMOD1 ATXN2 ABLIM1 ABCC4 RPL31 MAML2 NDRG3 NBEAL1 XPR1 TPT1 GPATCH8 CRK BCL7C STOM PTPRB USP53 AGL PRKG1 HEYL ZFAND3 LAMB2 RUFY3 FBXW5 URB1 PPARG CAV1 MT-ND4L DOCK6 XAF1 NRG3 UBTD1 WIPF3 SIPA1 INO80 PAAF1 ALS2 RNF150 LCOR KIAA1328 FKBP3 DPYD NFAT5 ORC2 ZBTB16 UTP4 ARIH1 ACAP2 MAP4K2 PAPLN BAZ1B TJP1 ADCY9 POM121 SPRED2 XKR6 PERP STOX2 TAOK1 KLHL3 NACC2 ASB11 CEP43 MLLT6 ITGBL1 INPP5B CSRNP3 NEO1 MYSM1 TEX2 UBE2R2 USP25 AGAP1 MMP16 CTNNBIP1 IL34 NAP1L4 TTC7B HIPK2 IGF1R MARCKS ACACB SCFD1 CALD1 TLE2 UBR2 VWF TSPAN14 IMPA1 KDM2A ATP13A3 RALY PPP1CC LDB2 CTSB ARHGAP32 FAM78B TFF3 P4HA1 GTF2I RPGR EIPR1 AP2M1 PLXDC2 RASSF8 IGF2BP2 ABCC1 STPG2 TNFRSF19 KCNJ3 IFI27 SEC23A ZBTB7A DOCK8 TRIM8 CPNE8 FOXK1 LAMA5 SLC16A12 FRMPD4 ZNF143 SGMS1 AUH PCCA PATL1 USP8 TRAK1 SEC24A JMJD6 PPP3CC PIGU MRPL48 INTS6 USP31 RAPH1 GLT8D2 KLHL22 FLRT2 HERC1 ZNF621 CDK6 PPM1F FLOT2 HYCC2 TMTC1 SAMD8 HDAC6 ADAM19 CHD9 SOCS7 DPYSL4 PIEZO2 HSP90AA1 CHD7 FAM13C HLA-C MBD5 FRMD5 STK10 MT-ND1 WASHC3 ASB7 ATP11A LAMA2 NREP GAB2 CTIF MLLT3 MACROD1 SPPL3 PDZRN3 NCOA1 NR2F2 OPCML ZNF44 SLC38A9 NTN1 ARL15 PDGFC TTBK2 ACOT9 PLEKHM3 BZW1 RPLP0 TNRC6A NIPBL IL6R RAD51B IL1R1 CLIC1 GIGYF2 RPN2 ABCC5 MYOM1 MRPL42 MYZAP CEP95 KMT5B LETM1 PDPK1 ITPR1 SETBP1 SCAPER C6 DNM2 IRAK3 MDFIC FABP4 ZNRF3 RILPL1 NCALD SLC39A8 GRINA CHD6 JUNB ESRRG POU2F1 ANKRD33B PLPP1 SLC22A23 AFDN FILIP1 NEK7 ZBTB20 MPP2 AR TTC17 ABCD4 TMEM116 RPS16 FASN DYNLRB1 SAMTOR FADS3 MAP3K2 TAB3 PXYLP1 CLTCL1 RBL1 LYRM7 DEAF1 UBE2G2 SPTLC2 USP12 PAPOLA PIK3C3 LYPLA1 INPP4B NCOA6 CDC42BPA ARHGEF10L FKBP5 ARHGAP24 GAPDH

Column: 42003_2024_6582_MOESM5_ESM.csv--gene
Genes (1388): YWHAG KATNBL1 CCPG1 ACTN1 TOM1 CRIM1 SSRP1 SVIL UBR5 COL4A3 BNC2 HERC1 ARID5B PDZRN3 TANK MFN2 ABCA9 ISLR RBM39 SLC8A1 SEMA3F PHLDB2 CLDN5 ZBTB46 PUDP FLNB PLAC9 SLC7A6 MME KCTD20 DAG1 MRPL15 SLC25A36 USP9Y AGPAT4 SNTB2 SLC20A1 PDE3A MED1 RPL31 GRAMD2B AQP1 C1S TBCK POM121 LTBP1 ARPC4 CDC50A FOXK2 HSPA1A CUL1 PHF14 ATP5F1D PIK3C2A SYN3 DOCK1 PRKCE UBE4A PAPLN DPYD EFEMP1 SIGIRR CD164 SOX5 MPRIP PIGK SMAD4 ABCA6 FOCAD DDX3X ITGAM KCTD15 DIP2A CEP350 NAV3 MED13L ATP1B1 PODXL RPL8 RORA RIPOR1 TPR ZFY SNRK RPN1 KIAA1217 PLIN2 HM13 NOSIP LURAP1L SEMA6C MLKL UTRN RPS8 SLC35D4 LCN6 CPED1 CXCL16 IGF2R MRPS34 TFRC COL4A2 ZFP36L1 MARCKSL1 DAD1 ATP6V0B BCAM MYO10 MRPL19 FAM107B MAPK8 PER1 SGIP1 FKBP5 MT-ATP6 MAGI2 MX2 ELMOD3 HOMER1 DOCK4 SLC17A5 AFF4 LRPAP1 YARS1 ITGA1 HSD17B4 ID1 TRERF1 ACTB ATP8B1 HSPG2 GALNTL6 LONRF1 TMEM176A PANK2 FAT4 NUFIP2 H2AC6 ITPR2 ENDOD1 ZNF235 HIPK3 CHID1 NFAM1 SP110 EFNB2 OGT ZNF676 CACNA2D1 MICU2 ZMYM4 PDS5A SSPN COL3A1 CARD10 PIK3C2B LANCL1 CEP112 THSD7A FMNL2 BACH2 CSTB NDUFV1 DENND1B ZFHX3 TCEAL9 WNK1 NISCH MICAL2 TSG101 ZBTB20 CDC27 NT5C2 PHACTR1 NALF1 PPARG LILRA5 DNAJB1 GPI TM4SF1 S100A10 MBD5 ULK4 VKORC1L1 SLC25A25 SMIM14 SFMBT2 NEURL1B SMARCA5 PCMT1 CHD2 RBBP7 ADGRE5 PTMA TSPAN3 UQCC1 KAT8 AGO3 RDX COL28A1 PGRMC1 PRDX5 PTPN6 SOX18 LSAMP ADGRF5 TAPBP KLF2 IER3 SLCO4A1 ETV6 CDIPT GCNT1 RABEP1 PARP14 ARFGAP3 MPP1 MATN2 KANK2 UBAP1 CCDC88A PLEKHG5 RAPGEF2 VIPAS39 MFGE8 IFNAR2 ILKAP KDM4C SH2B3 CRYM PTPRG PSMC1 VAMP5 PGAP1 HAS2 MSRB3 NEDD9 RB1CC1 PRKAR1A ARPC1B CRBN IGFBP4 DBI BOD1L1 ZNF398 ZFPM2 OLFML1 AMN1 FAF1 RASSF3 LMNA NCSTN COL4A1 ITCH KIF13A PDGFD TULP4 CTPS2 CTTNBP2NL RAMP2 RIC1 ACSL3 DISC1 EBF1 CYSTM1 TSPAN33 CD63 DGAT2 ZNF292 S100A6 CST3 FMO2 LHFPL2 ALCAM TMEM109 LRCH1 NR3C2 MN1 NFATC2 GHITM TGFBR3 PARP8 PTPRM ANKAR MCAM SYT17 CDK14 TBC1D9 SPTBN1 ADCY6 ARHGAP23 ITPKC RABGAP1L TSHZ3 NFIA RSAD1 THBS1 GBE1 ARIH2 NR2C1 PMP22 ANKH ELK3 RUNX2 HIBADH ZFAND3 DIAPH1 PPP2CB RPLP1 CD99 IRF2BP2 TXNL1 TSC22D1 SLC2A3 ZNF423 CDH23 FOXC1 SHROOM4 STXBP6 MAPK8IP3 FNDC3B TXNL4A RPL28 PALLD HNRNPA3 FRMD3 NOVA1 TBC1D4 ETFDH LY6E ACACB PAN3 TFPI VWF ZNF608 SAMD4A YTHDC2 TRANK1 CDIN1 IP6K1 PEAK1 HIF3A LRRK1 GAB1 SZRD1 PRCP ATP13A2 HFE NFASC RASAL2 DMD SLC1A3 MZT2B CADM1 TANC2 PPP1R3C PXYLP1 TUBB DDHD1 NOTCH2 EEF1D KLRD1 LAMP1 SRSF9 DENND5B SASH1 CD200R1 TMEM165 MTDH TFF3 RPGR LARP1 METTL25 OPCML CRTC1 CTSS AKR1C2 PTPRF TUBA1B SRP14 FKBP15 STON2 SLC20A2 MET EPHA7 ATP6V1D CAPN2 RAB11FIP3 BCAR3 SKIL TRPC4AP MCL1 LIMK2 EIF2S3 S1PR3 STK3 AGAP1 TMX4 HSPB1 PRIM2 RGS5 SRSF10 ENOX2 PHKB ARL2 PDE7B TMEM176B SLC22A23 BABAM2 THBD HSPA1B C1orf21 FILIP1 GATA4 UTY SPAG9 FBXO34 YES1 USP48 NRP1 CASKIN2 PTGES2 ELF1 UTP18 PPIB NFIC FNIP2 PHF21A RASSF2 MAP3K8 PKHD1L1 PI4KB CPT1A DES MRPL41 MARVELD1 GTF2IRD1 JAG1 SEC62 ATP2B4 TSHZ2 PLEKHM2 TMSB10 FAM107A PCLO YTHDF3 PSMD8 ZNF41 ATP5MC1 RUNX1T1 ZEB1 MGLL CIDEC ATP11C SNX8 BRD3 IBTK EVC2 TCF25 PECAM1 SMC5 TBC1D5 GRIN3A UNC13B PXN TM9SF3 CACNA1C SEPTIN9 HEXB RGS3 EVA1C ADGRL3 FASN CTSA PPP6R2 CSRP1 ST14 S1PR2 MAP3K5 ADAMTS6 ZSWIM5 WAPL CD81 TTN SENP5 ACVRL1 RAP1B NCEH1 TMEM63A MIDN DDX21 PTPN12 SCN9A INAFM1 NEBL MAVS CNOT10 PRMT2 SLC12A6 NFIB SCAMP3 ATP6V1G1 SBNO1 CCN2 DNAJC18 ABLIM2 AZI2 SWT1 GLUL KPNB1 CYTH1 UBE2Z PREX1 ZBTB7C FDPS CTNNA1 UBE2B RAPGEF1 CSGALNACT1 SELENOW ZBTB16 HLTF KLF7 FADS2 CCDC69 KAT2B ACTA2 LRRC32 SETD2 PCSK7 RBMS2 PTPRK RHEB TUBB4B GIMAP8 FLNA RPRD2 RPS4X AFTPH DDX24 OPTN EMP1 WDR20 MYOZ2 ATRX PNPLA2 BMX FLRT2 PKP4 FRMD5 MEOX1 PPARGC1A CA4 B2M GTF3C2 TPST2 ACTR1B ATP5F1A CALM2 ZBTB7B SNU13 NDRG1 NFKB1 SPTAN1 TCN2 SAMD9L ATXN1 NSUN3 XPR1 CHST15 PLEKHA5 PPP1CB SP100 WBP4 GM2A DNM2 RARA CD69 C6 LRRFIP1 KDM7A TBC1D8 EPN2 SERPINE1 BCAS3 CHST11 CBFA2T3 MXD4 PCNX1 VEZT SPSB1 PSME4 RBMS1 FGF13 CLTA TMEM131L PTPN22 COLEC12 LHFPL6 UBALD2 MAST4 PRR16 P4HA1 AXL FRYL UPP1 PARVB YAP1 PHKA2 CPVL SDF4 WTAP MYOM1 CD1C KLHDC3 LRBA SCARB2 UGGT2 MAP3K6 CD47 FRMD4B ADIPOR2 KPNA1 NUP93 SEPTIN8 SLC2A13 RASGRP3 NFX1 C11orf68 GLRX3 RPS6KA3 ITPR3 TRIM54 RAB21 PALM2AKAP2 TESC GNS DDX60L ACTG1 KLHL2 TRNAU1AP ICAM1 PHLPP1 LILRB3 TGFB3 FGR SMARCA2 TSPAN18 SLC2A4RG RAD51B PLEKHO2 IL1R1 PTPN1 SLC39A10 PPT1 MYD88 FAM168B ZNF385D MFSD1 NPR3 ESD CPSF7 GNAI2 ATP5F1E PRDX2 TMBIM1 CAPNS1 EIF4A1 ATL2 TGFB1I1 MYO1C FNDC3A CLIC4 IL27RA PROM1 LRIG1 CCDC93 HMGCLL1 SRSF5 NLGN4Y TMED5 ARID4B TMED4 EMC10 DPP7 VDAC1 KIF13B AGTPBP1 HSP90AA1 PDZD2 FBXW5 MAP1B NLRC4 B4GALT1 TMOD1 OS9 CAV1 NCKAP5 GNA14 TFCP2 NFKBID PLXNC1 CTDSPL ITSN1 IL11RA PPP3CA GPAT4 RBM6 PLEKHG3 TRMT9B SERTAD4 PLBD1 TTL IL4R NCOA3 PSIP1 STEAP4 EBF2 TRIO ATP6AP1 LUC7L PREX2 GAPDH BRWD1 ZSCAN31 SLMAP ADAMTS2 UBE2Q2 ADAMTSL3 GNAS BRI3 RFX3 NCOR2 MARCKS IL34 MEF2C DLC1 CARS1 TNFAIP8 NDUFAF6 ARHGAP5 GRAP2 COL4A5 JAM2 UTP6 KIF1B MED9 GAB2 SYNJ1 SYNE3 HYAL2 IL1RAPL1 ZBTB5 GSTO1 HLA-C PDLIM5 AGPAT2 HECA TXNRD2 TEAD4 ADGRG1 SNX5 GATAD2A VCL LRRC8A ZNF212 PUM2 IFNGR1 RAB11A ATP13A3 UBE2D2 CBX6 ANXA6 VAT1L MAPRE2 PCDH7 USP15 TCF4 ARFGEF1 TJP1 CSF3R NCK2 PAPSS2 MLH1 UBE2G1 GABRB1 CBX3 PPM1K SPPL2A DDX5 G0S2 SLC25A33 ARL6IP5 KCNAB2 ATF4 ERP44 PELI2 NR2F2 GNG5 THRA TRPC6 RAC1 HMGB1 ASS1 MCTP1 COL15A1 RAP1A PRF1 ABCC3 DZIP1 AP2S1 CBFB SEC14L1 JUND ECM2 EIF3I NID1 SGK1 CEBPB TRAPPC10 ANP32A MRPS25 TMEM150C BPNT2 AGO2 SGCD KCNS3 SPIRE1 NGLY1 CRLF1 FES SIPA1L1 EFNB1 DAB2 FAM241A SOD3 TRIM14 ATP2C1 LAMA2 ZC3H12C RHOC GRN CAVIN3 NUCKS1 NCOA1 SLC25A37 PCDH1 TMEM245 CELF1 MLLT3 RALGAPA2 MTHFR AUTS2 SEC24C SEMA6A NAP1L1 TNFSF10 CEP85L ELL CXCL12 SENP6 SSBP2 FRMD4A EXTL3 ACOT11 YJU2B TRIP4 FBLN1 AP1S2 CSNK1A1 LIFR SLC16A7 TRA2A BRAF TRAF3IP3 ABLIM1 TOMM7 PTEN DPP9 KLHDC10 DOCK9 SDC2 PLEC STK40 SLC25A20 UBB CD74 MYLIP APLP2 SLC22A5 TAMALIN SGCA ADAP1 UVRAG VAV3 TBC1D2 ARHGEF10L GAREM1 DNMT1 IGF2BP2 CCSER1 IGFBP2 WDR43 MYZAP ZYX OSBPL10 TMEM108 KLHL29 CNP RGS1 ZRANB2 FZD6 MARK4 NCOA4 PCDH12 CSF1R SCD5 SNRPD2 NRP2 C19orf47 LMBR1L CPXM2 DLL4 ERGIC1 VASN ATRN SMAD6 PGBD5 ST3GAL1 PAFAH2 FSIP1 MAP4 TTC39C ATXN7L1 NBL1 NID2 CAB39 JPH1 SH3D19 LARGE1 IFI27 ARHGAP31 CPNE3 CAT TUBA1A HMCN1 SNX6 ATAD2 PUM1 HINT1 NDUFAF3 HLA-DRB1 HS3ST1 STMN1 ZNF106 MYO18A WNT2B LMLN AMPD3 MARK2 GBP4 ATF7IP GNG2 MSC TPM1 BLTP3B GRK3 PAPPA MTF1 CSAD SIDT2 RCN1 XYLT2 CERS5 TENM3 ARHGDIA TRPM4 ZSWIM6 IFRD1 LIX1L DHRSX FASTK ANKRD9 HADHA SEMA3C CRTAP REPS2 LPL CD58 TLR7 PLCG2 CCDC141 JARID2 GK5 TBX3 PUS10 PLPP1 PIK3R5 CHD9 PTPRT FLT4 DENND2A MAOA SPON1 TSPAN14 ANGPTL4 PALM SUGP1 TUBB6 RASIP1 STAG1 MASP1 ANKRD44 CREB5 CBLB ARLN CNNM4 MOB3A CSDE1 ANO2 TIMP2 PLCL1 TIMP3 ATOH8 EIF4E LPIN3 SLC40A1 DOP1A IL17RA GLT8D2 AOAH SMTN SELENOI PIGL FPGS SLC39A13 GNAO1 CYB5R3 ATOX1 RAPH1 HMOX2 PI4KA SRSF2 FMN1 ANXA1 CINP FAM162B GNA12 CDC42BPA MAP3K3 SELENON PPM1L WWC2 UBR2 CYFIP1 SPATS2 NFIL3 OSBPL1A MYADM CDH19 GPCPD1 AASS KCNJ3 KCTD3 VWA1 GADD45GIP1 PLIN5 CFDP1 NBEA IQCK RETSAT MT2A GAS6 ERN1 UBXN11 HHATL SH3PXD2B CCDC80 AGL CHSY1 PAG1 LRMDA PCDH15 TNRC6A DGKZ GGNBP2 SYTL4 MRPS31 STXBP5 SAMD8 FBXL3 CC2D1A VGLL4 ABHD18 HIPK2 IL12RB2 SHLD2 YWHAQ AKR1C3 MT-ND4 GNG7 SLC38A9 KBTBD2 AFF3 UGP2 HS6ST3 DPY19L4 GRB10 APBB2 GFPT2 AVL9 NAALADL2 SMAD7 FBLN2 CD59 MDFIC FRY LAMA3 MAP2K1 CFP ZC3H14 SETBP1 IGF1 BCR YY1AP1 ABLIM3 USP34 ARHGAP32 NAPG RAPGEF3 POR MFAP5 MBD6 USP10 SAT1 RASGEF1B RPL38 LPIN1 LIN54 FYN CHN1 RBSN HIVEP2 SRGN ARHGAP1 RBM3 C5AR2 PLEKHA2 BMP4 DACH1 EVI5 ACADVL MYO18B PLXNA2 PROS1 OSBPL9 FRAS1 FKBP1A SOS1 PEBP1 AGFG1 PTK2 PNPLA3 VPS45 SPOP KLHL13 CEP128 NUMB CATSPERT PTPRC UBAC1 HSPA4 BBX KCND3 PDE7A RBM24 GPATCH8 PBX1 ARHGAP30 WWOX SELP ARFGEF2 RPL17 PHACTR2 FSCN1 MAF1 FGD4 HLA-E KDM6A PIK3R3 PRRC2A RAB7A AKAP12 PTP4A3 SVEP1 TPST1 SLC4A7 BRD4 SEC22A AKT3 DNMBP ASAP2 ADAMTS9 FSTL3 RPL27 APOL1 PXDC1 PCDH9 HDAC9 PRSS23 ARSA ITGB8 DENND5A GGA1 EPHA3 SGMS1 MBNL2 TNFAIP1 PLD1 ACSL1 PRKG1 AKR1B1 PNKD BCL2L1 TRIB2 MYL3 ZDHHC14 HLA-A PON2 GYPC ACSS2 NAV2 ACTN4 BMPR1A CARMIL1 GPNMB MGP LAPTM5 FAM43A AMOTL1 MYO9B ANXA2 WDR44 TIAM2 USP12 SRSF11 LOX ADIPOQ RILPL1 LYN TUBA1C CAMKK2 C1orf162 CLTB SLC11A1 SPPL3 ARHGAP10 RGMA MGAT5 NACC2 BMERB1 PMS1 SMURF1 NQO2 PTBP2 STK10 ABHD6 CDKN1A PLCB1 APLNR VSIR LY96 EPB41 TPD52L2 SMAP2 SMIM8 ADIRF SLC35F1 FBXL7 PDE1A ZSWIM8 ARHGAP29 TRPM2 ZBED1 GJC1 PKD1L1 ITGA5 ACSL4 ITFG1 IRAK3 SLC11A2 NFE2L2 C1GALT1 MID1 HMGCS2 FHIT LAMP2 LIMS1 HEG1 RNF10 TCP11L2 CUX1 HDAC6 PBXIP1 TAGLN PLCB4 GSTM5 EGFL7 ANPEP SMC1A ALPL CIAO1 KANSL1 FCER1A LY86 HACL2 MPDZ DYRK3 IVNS1ABP ST6GALNAC3 PTGS1 JMJD1C RTN1 ZZEF1 N4BP2L1 ICAM2 SCUBE2 MRTFA DNM1L DENND6A RPL18 C3orf52 NHS ST6GAL1 ARHGAP18 STARD9 OGDH SGSH NES ROBO4 PRICKLE2 RPS28 ZNF521 TEX2 PLN ZFX EPS8 CD99L2 ERBIN KCNK13 DGKH DPYSL2 ELL2 ZNF438 NRG3 KIFAP3 KANK1 CDK18 WDR26 ANO6 S100A8 PRR14L TMTC1 CD4 CYBA HIBCH EMP3 ADH1B USP3 STOX2 FAM222B PDK4 PCED1A TCEA3 SBK1 CERS4 ANKRD6 ADGRA2 FPR3 SCD HABP4 KPNA6 MLEC DDAH1 AMBRA1 BICRA YBX3 PAM
